Paper: PMC6235015 (part 1 of 4)
Source: Rummagene, which extracts columns of genes from supplementary tables. Genes are given as human symbols even where the study used another organism, and not in the table's order.

Column: oncotarget-09-35676-s002.xlsx-GMM_class_membership-Unnamed_2
Caption: In particular, TXNIP was the top outlier in our ovarian cancer cell line (HEYA8, **Supplementary Table 1**)
Genes (2354): A4GALT, AASDH, AASS, ABCA3, ABCB4, ABHD14B, ABHD17C, ABI1, ABI3, ABL2, ABLIM3, ABTB2, ACAA2, ACAD10, ACADVL, ACAP1, ACAP2, ACBD3, ACBD6, ACCS, ACKR3, ACLY, ACO1, ACOT13, ACP2, ACP6, ACSF2, ACSS1, ACTG1, ACTN1, ACTN4, ACTR1A, ACTR1B, ACTR3, ACTR6, ACVRL1, ADA, ADAM10, ADAM9, ADAMTS3, ADAMTSL1, ADCY6, ADD3, ADHFE1, ADM2, ADNP, ADPRS, ADRA1B, ADSS2, AEN, AFF4, AFTPH, AGAP6, AGBL5, AGFG1, AGO2, AGPAT2, AGXT2, AHCYL1, AHI1, AHR, AIDA, AIG1, AIP, AKR1D1, AKTIP, ALDH6A1, ALDH7A1, ALG6, ALG9, ALKBH6, ALKBH7, ALMS1, ALPK1, AMFR, AMT, AMY1C, AMZ2, ANAPC1, ANAPC10, ANG, ANGEL1, ANKDD1A, ANKIB1, ANKMY2, ANKRA2, ANKRD1, ANKRD12, ANKRD26, ANKRD27, ANKRD29, ANKRD30B, ANKS1A, ANO10, ANO6, ANO8, ANTKMT, ANXA1, ANXA11, ANXA5, AP1M1, AP3M1, AP3S1, APAF1, APBA3, APBB1IP, APBB3, APEH, APH1A, APH1B, API5, APLN, APLP2, APOBEC3C, APOBEC3G, APOOL, APPL1, APPL2, ARAF, ARAP1, ARCN1, ARFGAP3, ARFGEF1, ARFGEF3, ARG2, ARHGAP1, ARHGAP18, ARHGAP29, ARHGAP45, ARHGDIA, ARHGEF1, ARHGEF12, ARHGEF18, ARHGEF19, ARHGEF2, ARHGEF28, ARHGEF3, ARID1A, ARID3A, ARID3B, ARID5B, ARL16, ARL2, ARL5A, ARL6IP5, ARMC10, ARMCX1, ARMCX2, ARMCX3, ARPC1B, ARPC3, ARRDC2, ARSG, ASAP3, ASB1, ASB3, ASGR1, ASMTL, ASTN2, ASXL1, ATAD1, ATF2, ATF6B, ATG10, ATG12, ATG14, ATG16L1, ATG16L2, ATG4C, ATG9A, ATL3, ATOSA, ATOSB, ATOX1, ATP11B, ATP11C, ATP13A1, ATP23, ATP5F1D, ATP5IF1, ATP5ME, ATP6AP1, ATP6AP2, ATP6V0A4, ATP6V0E2, ATP8B1, ATRN, ATXN2, AVL9, AXIN1, AXIN2, AZIN1, B2M, B3GALT4, B4GALNT4, B4GALT1, B4GALT3, B4GALT4, B4GALT6, BABAM2, BACE2, BAG6, BASP1, BAX, BBS1, BBS12, BCAT1, BCAT2, BCKDHB, BCL10, BCL2L2, BEND7, BET1, BEX1, BEX3, BEX5, BFAR, BGN, BICRA, BICRAL, BIK, BLID, BLMH, BLOC1S6, BLTP3A, BLVRA, BLVRB, BMF, BMPR2, BRD1, BRI3, BTAF1, BTBD10, BTBD2, BTBD3, C1GALT1, C1GALT1C1, C1RL, C2, C5, CA5B, CA8, CAB39, CABP7, CACNA2D3, CALCOCO1, CALCOCO2, CALD1, CALHM2, CALU, CAMLG, CAMSAP1, CAMSAP2, CAPG, CAPN1, CAPN5, CAPNS1, CAPRIN2, CAPZA2, CAPZB, CARD11, CARM1, CASP3, CAT, CATSPER2, CBFB, CBLN3, CBR4, CCDC102A, CCDC106, CCDC112, CCDC25, CCDC59, CCDC69, CCDC85B, CCDC90B, CCDC92, CCL5, CCNB1IP1, CCNC, CCNDBP1, CCNG2, CCNH, CCNI, CCNK, CCNL1, CCPG1, CCSER2, CD151, CD274, CD2AP, CD40, CD69, CD99, CDC40, CDC42, CDC42BPB, CDK11A, CDK5R1, CDK5RAP3, CDK7, CDKAL1, CDKN1A, CDKN1C, CDKN2AIP, CDKN2D, CDR2, CDRT4, CDV3, CEBPB, CEBPG, CELSR2, CENATAC, CEP135, CEP152, CEP170, CEP350, CEP57, CEP95, CERS5, CFAP36, CFB, CFD, CFDP1, CFL1, CHD4, CHD6, CHD9, CHEK2, CHIC2, CHKB, CHM, CHMP1A, CHMP2B, CHMP4C, CHMP5, CHPF, CHRNA5, CHRNB1, CHST7, CHSY1, CHSY3, CIAO2B, CIAO3, CIB1, CIB2, CIBAR1, CIC, CIRBP, CIRSR, CISD1, CLASP1, CLDN12, CLDN7, CLDND1, CLEC2B, CLINT1, CLIP4, CLK2, CLK3, CLNS1A, CLOCK, CLPP, CLTC, CLYBL, CMKLR2, CMPK1, CMTM3, CMTM8, CMTR1, CNBP, CNDP2, CNIH3, CNIH4, CNN2, CNOT2, CNOT8, CNTLN, COASY, COG2, COG3, COG4, COG5, COL13A1, COL1A1, COL4A2, COL4A5, COP1, COPA, COPB1, COPB2, COPG1, COPG2, COPS2, COQ8A, COQ8B, CORO1B, CORO2A, CORO7, COX15, COX17, COX19, COX6C, COX7A2, COX7A2L, COX7B, COX7C, COX8A, CPD, CPNE1, CPQ, CPS1, CPSF2, CPT2, CPTP, CRADD, CREBBP, CRIP2, CRKL, CRTC2, CRY1, CRY2, CRYL1, CRYZ, CRYZL1, CS, CSDE1, CSF2RA, CSF3, CSGALNACT2, CSK, CSNK1D, CSNK1G2, CSNK1G3, CSNK2A2, CSNK2B, CSPG4, CSTB, CTBS, CTDNEP1, CTDSP1, CTDSPL, CTIF, CTNNA1, CTNNBIP1, CTSD, CTSK, CTSL, CTSO, CTTNBP2NL, CUEDC2, CUL5, CUL7, CUL9, CUTA, CWC27, CWF19L2, CYB5R3, CYBA, CYBRD1, CYFIP1, CYP27A1, CYP2E1, CYP2R1, CYP4V2, CYP51A1, CYTH2, DAAM1, DAB2, DACT1, DAGLB, DAPK1, DAPP1, DBI, DBN1, DBNDD2, DBP, DCAF6, DCAF7, DCAF8, DCAKD, DCBLD1, DCP1A, DCTN2, DCTN6, DCUN1D1, DDHD2, DDIT3, DDIT4L, DDOST, DDT, DDX17, DDX19B, DDX31, DDX50, DDX51, DDX52, DDX60, DECR1, DEF6, DEFB129, DELE1, DENND10, DENND4B, DENND4C, DENND5A, DENND5B, DENND6A, DENND6B, DGUOK, DHRS1, DHRS7, DHTKD1, DHX40, DHX58, DIAPH1, DIDO1, DIXDC1, DLG1, DMAC2, DMAC2L, DMTF1, DMWD, DNAJB14, DNAJB2, DNAJC10, DNAJC13, DNAJC18, DNAJC27, DNAJC4, DNAL4, DNASE2, DNM1, DNM1L, DNM2, DOCK1, DOCK11, DOCK9, DOP1B, DPH5, DPM3, DPP4, DPP9, DPY19L4, DRAM1, DRAM2, DRAP1, DRC10, DRD4, DSC2, DSTN, DSTYK, DTD1, DTWD1, DTWD2, DTX3L, DUSP22, DUSP23, DUSP4, DUSP5, DVL3, DXO, DYM, DYNC1I2, DYNC2I1, DYNLRB1, DYNLT1, DYNLT3, DYRK2, DYRK4, DZIP3, EAPP, EBPL, ECD, ECE1, ECHDC3, ECPAS, EDC4, EDEM1, EDEM2, EEF1D, EFEMP2, EFNB1, EGLN1, EHBP1L1, EHD2, EHHADH, EIF1, EIF1B, EIF2A, EIF3A, EIF3F, EIF3H, EIF4B, EIF4E2, EIF5B, ELAPOR2, ELF4, ELFN2, ELL2, ELMOD2, ELOVL1, ELOVL5, ELP2, EMC4, EMILIN2, EML2, EML3, ENO1, ENO3, EPB41L4A, EPHB4, EPN1, EPOR, EPS15, EPSTI1, ERAL1, ERAP2, ERBIN, ERC2, ERCC2, ERCC5, ERGIC1, ERGIC2, ERMP1, ERO1A, ESD, ETAA1, ETFA, ETFRF1, ETS1, ETV5, EVA1A, EVA1B, EVC, EVI5, EVI5L, EXD2, EXD3, EXOC1, EXOC3, EXOC4, EXTL3, EZR, F11R, F2RL1, FADS6, FAM110A, FAM114A1, FAM117B, FAM120A, FAM120B, FAM131A, FAM156A, FAM156B, FAM174A, FAM193A, FAM20B, FAM234A, FAM3A, FAM76B, FAM78B, FAM8A1, FAP, FARSB, FBL, FBLN1, FBLN7, FBXL13, FBXL15, FBXL19, FBXL2, FBXL3, FBXL5, FBXO21, FBXO34, FBXO38, FBXO4, FBXO7, FBXW9, FCGRT, FCHO2, FCSK, FEM1C, FER, FERMT2, FES, FGFR1OP2, FGFRL1, FGGY, FHIP2A, FHL1, FIG4, FKBP1A, FLI1, FLII, FLNA, FLNC, FLOT2, FLT3LG, FLVCR2, FNBP1, FNBP1L, FNBP4, FNDC3A, FOCAD, FOXK1, FOXN2, FOXO3, FRS3, FST, FSTL3, FUCA1, FXR1, FXYD5, FYTTD1, FZD4, GAA, GABARAPL2, GADD45A, GALK2, GALNT12, GALT, GARRE1, GAS6, GATD1, GBP1, GCA, GCC2, GCHFR, GDI1, GDPD1, GDPD5, GET1, GFPT1, GGNBP2, GGPS1, GHDC, GIT2, GJB2, GJC1, GLI2, GLI4, GLTP, GLYR1, GMCL1, GMEB2, GMPR2, GNA13, GNAI2, GNAI3, GNAQ, GNB1, GNB1L, GNB4, GNG10, GNG12, GNG5, GNGT2, GNPAT, GNPTG, GNS, GOLGA2, GOLGA3, GOLGA4, GOLGA5, GOLM2, GOLPH3L, GOT1L1, GP1BA, GPATCH8, GPBP1, GPKOW, GPN2, GPR137, GPR143, GPR160, GPR176, GPR4, GPRC5A, GPSM3, GPT2, GPX1, GPX4, GPX7, GRAMD1C, GRAMD4, GRIN3B, GRINA, GRN, GRPEL2, GSDMD, GSN, GSTA4, GSTK1, GSTP1, GSTT1, GTF2H5, GTF3A, GTF3C3, GTPBP6, GTPBP8, GUK1, GULP1, GUSB, GYG1, GZMA, H2AC18, H2AC25, H2AJ, H2BC21, H2BC5, H3-3B, H4C5, HABP4, HADHB, HAUS2, HAUS4, HAX1, HCLS1, HDAC11, HDAC2, HDAC6, HDAC7, HDHD2, HEATR5A, HEATR5B, HEATR6, HEBP1, HEBP2, HECA, HECW2, HELZ, HELZ2, HERC4, HERPUD1, HEXD, HEXIM2, HEY1, HFE, HGS, HIGD2A, HINFP, HINT1, HLA-A, HLA-DRB3, HLA-F, HMG20A, HMG20B, HMGA2, HMGCL, HMGN2, HMGN4, HNRNPH2, HNRNPK, HNRNPU, HOXB2, HOXB3, HOXB7, HOXC13, HOXD3, HRH1, HRK, HS1BP3, HS2ST1, HSD17B12, HSD17B4, HSDL2, HSF2, HSPA1L, HTRA2, IARS1, IBTK, ICAM1, ICAM3, IDS, IDUA, IER5, IER5L, IFFO1, IFI16, IFI27L2, IFI44, IFI44L, IFIH1, IFIT1, IFIT2, IFIT3, IFITM1, IFITM2, IFITM3, IFNGR2, IFT74, IGBP1, IGDCC4, IGF2BP2, IGFBP4, IGFBP6, IKBKB, IL10, IL13RA1, IL18, IL1RAP, IL4R, IMPA1, ING4, INO80B, INO80D, INPP5B, INPPL1, INTS1, INTS10, INTS2, INTS3, INTS6, IPO7, IPO8, IQSEC1, IRF1, IRF3, IRF9, IRS2, IRX3, ITGA1, ITGA11, ITGA3, ITGA5, ITGAV, ITGB1, ITGB5, ITIH1, ITM2B, ITM2C, ITPRID2, ITPRIP, JADE1, JAK1, JDP2, JPH2, JRKL, JUN, JUNB, JUND, KANSL3, KAT8, KATNA1, KATNAL1, KBTBD3, KCNK1, KCNMB4, KCNN4, KCNS3, KCTD10, KCTD13, KCTD8, KDELR1, KDELR2, KDELR3, KDM1A, KDM5B, KDSR, KHDC4, KHDRBS3, KHNYN, KIAA1191, KIAA2013, KIDINS220, KIF13B, KIF3C, KIF5B, KIFBP, KIFC2, KLF13, KLF3, KLF4, KLF5, KLHDC3, KLHDC4, KLHDC8B, KLHL28, KLHL7, KMT5B, KRT18, KRT34, KRT7, KRT81, KRTCAP2, KTN1, KYAT3, LACTB, LAMB3, LAMP2, LAPTM4A, LAPTM5, LARP6, LARP7, LARS1, LATS2, LBR, LCLAT1, LCOR, LEMD2, LEP, LEPR, LETM2, LGALS1, LGALS3, LGALS3BP, LGTN, LHFPL2, LHPP, LILRB1, LILRB3, LIME1, LIMS3, LIPA, LITAF, LIX1L, LLGL1, LMAN1, LMOD3, LONP1, LONRF1, LPAR2, LPCAT1, LPIN2, LRCH4, LRIG1, LRP1, LRP10, LRRC17, LRRC28, LRRC40, LRRC41, LRRC49, LRRC56, LRRFIP1, LRRK1, LSM12, LSM14A, LSM8, LTA4H, LTB4R, LTBP4, LTBR, LTN1, LY6E, LYL1, LYRM1, LYSMD4, LZTFL1, LZTR1, LZTS2, MACROH2A1, MAD1L1, MAFF, MAML2, MAN1A1, MAN1B1, MAN2A1, MANBA, MAP1S, MAP2, MAP2K5, MAP3K1, MAP3K11, MAP3K12, MAP3K6, MAP3K8, MAP7D3, MAPK12, MAPRE2, MARF1, MAST3, MAT2B, MATR3, MBD4, MBD6, MBIP, MCCC1, MCCC2, MCEE, MCL1, MCM3AP, MCPH1, MCUR1, MDH1, MDH2, MED12, MED13L, MED16, MED7, MEF2C, MEF2D, MEGF9, METAP1, METRNL, METTL15, MEX3C, MFSD11, MFSD6, MGST2, MIB1, MICAL1, MICB, MICU2, MIER1, MIF, MIF4GD, MIGA1, MIOS, MIPOL1, MKLN1, MKRN1, MKX, MLLT10, MLX, MMACHC, MMADHC, MME, MMP11, MMP14, MMUT, MNT, MOAP1, MOB4, MON2, MORF4L2, MOSPD2, MOXD1, MPC2, MPHOSPH6, MPST, MPV17, MR1, MRPL10, MRPL11, MRPL16, MRPL28, MRPL33, MRPL38, MRPS15, MRPS2, MRPS21, MRPS25, MRPS31, MRPS5, MSANTD4, MSH3, MSL1, MSLN, MSMP, MSN, MSRB2, MSRB3, MT1F, MT1M, MTARC1, MTF1, MTHFR, MTIF3, MTMR10, MTMR11, MTMR14, MTMR6, MTPN, MTREX, MTX2, MTX3, MVB12A, MVD, MVK, MVP, MYEF2, MYH9, MYL12A, MYL6B, MYO10, MYO1C, MYO1D, MYO1E, MYO5C, MYO6, MYO9A, MZF1, MZT2A, N4BP2, N4BP2L2, NAA38, NABP2, NAE1, NAGLU, NAGS, NAP1L5, NARF, NARS2, NAT14, NBEAL2, NCK1, NCKAP1, NCKAP5L, NCOA3, NCOA6, NCOA7, NCSTN, NDFIP2, NDOR1, NDRG3, NDUFA7, NDUFAF1, NDUFAF7, NDUFB5, NDUFS7, NEB, NECAB1, NECAP2, NECTIN2, NECTIN3, NEDD8, NEDD9, NELFA, NELFB, NEO1, NEURL1B, NFE2L1, NFE2L2, NFKB1, NFKB2, NFKBIA, NFU1, NGLY1, NHLRC3, NHSL3, NIN, NIPA1, NIPSNAP2, NISCH, NIT1, NKTR, NKX3-1, NKX3-2, NLK, NLN, NLRP3, NLRX1, NMD3, NME1-NME2, NME3, NME7, NNT, NOAZFP, NOB1, NOG, NOXA1, NPC2, NPEPL1, NPEPPS, NPHP3, NR1H2, NR2F6, NR3C2, NRBP2, NRDC, NRM, NSDHL, NSMCE1, NSMF, NSUN6, NT5C, NT5C2, NT5E, NTAN1, NTAQ1, NTHL1, NUAK2, NUB1, NUBPL, NUCB1, NUCB2, NUDCD1, NUDCD3, NUDT14, NUDT22, NUDT3, NUDT5, NUFIP2, NUP133, NUP160, NUP210, NUP58, NYNRIN, OCIAD1, OCIAD2, OCRL, OFD1, OGFR, OGFRL1, OGT, OLFML2A, OPA1, OR2J2, OR8D1, ORAI3, ORC6, ORMDL3, OSBP, OSBPL2, OSBPL3, OSBPL7, OSBPL8, OSBPL9, OSGIN2, OTUD1, OXA1L, OXTR, P2RX4, P3H1, P3H3, P4HB, P4HTM, PACS1, PAIP2, PALD1, PALLD, PALS1, PANK2, PAPSS1, PAQR7, PARD3, PARP14, PARP3, PARP9, PATL1, PBX2, PCBP2, PCDHGA8, PCED1A, PCGF1, PCGF2, PCM1, PCNP, PCNX1, PCOLCE, PCSK5, PCYOX1L, PCYT2, PDCD10, PDCD4, PDCD6IP, PDCD7, PDE4C, PDE4D, PDE6D, PDGFRB, PDHA1, PDHX, PDK3, PDLIM5, PDS5B, PDXDC1, PDZD2, PEBP1, PECR, PEF1, PEX16, PEX2, PEX6, PEX7, PFDN5, PFKL, PFKM, PGAP3, PGAP6, PGGHG, PGLS, PGM2L1, PGRMC1, PHF1, PHF10, PHF6, PHKA2, PHKB, PHLDB2, PHYH, PHYKPL, PI4K2B, PIAS3, PIBF1, PICALM, PIEZO1, PIGB, PIGL, PIGP, PIGX, PIH1D1, PIK3C2A, PIK3C3, PIK3CB, PIP4K2A, PIP4K2C, PITPNM1, PKIG, PKN1, PKN2, PKP2, PKP4, PLA2G4B, PLAAT1, PLAG1, PLCB2, PLCD3, PLCG1, PLEKHA1, PLEKHH3, PLEKHM2, PLEKHO1, PLIN3, PLK2, PLOD3, PLPBP, PLPP6, PLS3, PLSCR3, PLVAP, PLXNA2, PLXNB2, PMAIP1, PMM1, PMPCA, PMPCB, PNISR, PNMA2, PNPLA2, PNPLA6, PNPT1, PODXL, POFUT2, POFUT4, POLB, POLD4, POLR1H, POLR2B, POLR3D, POLRMT, POM121C, POMGNT1, POMT1, PPA2, PPFIBP1, PPIAL4A, PPIG, PPL, PPP1CB, PPP1R12A, PPP1R13B, PPP1R14B, PPP1R15A, PPP1R18, PPP1R2, PPP1R21, PPP1R3B, PPP1R3C, PPP1R7, PPP2R2A, PPP2R3C, PPP3CA, PPP3CB, PPP3R1, PPP4C, PRAG1, PRCP, PRDM10, PRDX5, PREPL, PRKAA1, PRKAB2, PRKAR1A, PRKCE, PRKCSH, PRKD2, PRKRA, PRKRIP1, PRMT1, PRMT2, PROS1, PRPF8, PRPH, PRR14, PRRC1, PRRC2A, PRRC2B, PRSS12, PRSS2, PSMB10, PSMD11, PSMD5, PSME1, PSME3IP1, PSTPIP2, PTAR1, PTCD2, PTEN, PTGER1, PTGES3, PTGR3, PTH1R, PTK6, PTMA, PTMS, PTOV1, PTPN14, PTPN3, PTPRH, PTPRJ, PTPRM, PTPRN2, PTPRU, PTX3, PUM2, PURB, PXN, PYGL, PYROXD1, QKI, QRFPR, QSOX1, RAB11FIP3, RAB11FIP5, RAB13, RAB17, RAB1A, RAB26, RAB28, RAB2B, RAB32, RAB3B, RAB3GAP1, RAB3IP, RAB40C, RAB5A, RAB5B, RAB6A, RAB8B, RAB9B, RABAC1, RABEP1, RABGAP1, RABGAP1L, RABGGTB, RAC3, RAD51, RAD51B, RAD51D, RAD54L2, RAI1, RALA, RALBP1, RALGAPB, RAP1GDS1, RAPGEF1, RAPGEF5, RAPGEF6, RASA2, RASA3, RAX2, RBFOX2, RBL2, RBM10, RBM12, RBM12B, RBM14, RBM17, RBM24, RBM26, RBM27, RBM3, RBM34, RBM43, RBM5, RBM6, RBM7, RBMS2, RBMS3, RBX1, RC3H2, RCAN1, RCN2, RCOR2, RCOR3, RDH11, REC8, RECQL, RELA, RELB, RERE, RERGL, RETREG3, RETSAT, RFPL4A, RFX1, RFX7, RGL2, RGPD8, RGS17, RGS19, RGS20, RGS7, RHBDL2, RHOA, RHOC, RHOG, RHOQ, RHOT1, RILPL1, RIMKLB, RIN1, RIN2, RINL, RIOK3, RLF, RNASEK, RNF103, RNF122, RNF141, RNF144B, RNF146, RNF170, RNF214, RNF220, RNF24, RNF44, RNF5, RNFT2, RNMT, RNPEP, RNPEPL1, RO60, ROBO4, ROCK2, ROMO1, RPAIN, RPF2, RPL13A, RPL23, RPL26L1, RPL37, RPL37A, RPL7, RPL7A, RPL7L1, RPL9, RPLP0, RPLP2, RPRD1A, RPS15A, RPS21, RPS27, RPS28, RPS3A, RPS8, RPSA, RPUSD4, RRAGD, RRBP1, RSBN1, RSF1, RSL24D1, RSPH3, RSPRY1, RSRC2, RTCA, RTL8A, RTL8C, RTN3, RTN4, RUMY1, RUSC2, RUVBL2, RWDD3, RXRB, RYBP, S100A11, S100A14, S100A16, S100A6, SAA1, SAA2, SAA4, SAMD1, SAMD14, SAMD4A, SAMD4B, SAP130, SAP30L, SAT2, SAV1, SBDS, SBF1, SBF2, SBNO2, SCAF11, SCAF8, SCAND1, SCARB2, SCFD1, SCFD2, SCNN1A, SCOC, SCPEP1, SCYL1, SDC4, SDCBP, SDF4, SDHA, SDHD, SEC13, SEC16A, SEC22C, SEC23A, SEC24A, SEC24C, SEC24D, SEC31A, SEC61G, SECISBP2L, SELENON, SELENOO, SELENOT, SELENOW, SEMA3A, SEMA3E, SEMA4C, SEMA4F, SENP7, SERF2, SERGEF, SERINC1, SERINC2, SERINC3, SERPINA1, SERPINB4, SERPINB6, SESN1, SETDB1, SETDB2, SF3A2, SFN, SFPQ, SFSWAP, SGCE, SGK1, SGSM3, SGTA, SH3BGRL, SH3BGRL3, SH3BP4, SH3BP5L, SH3GL1, SH3GLB1, SH3GLB2, SH3PXD2B, SHANK3, SHCBP1, SHISA5, SHKBP1, SHOC2, SHPK, SIDT2, SIK1, SIL1, SIN3B, SIPA1L2, SIRPA, SIRPD, SIRT5, SIX1, SIX5, SKIC2, SLAMF8, SLC12A4, SLC12A8, SLC14A1, SLC16A12, SLC16A3, SLC16A5, SLC22A5, SLC23A3, SLC24A1, SLC25A1, SLC25A23, SLC25A24, SLC25A28, SLC25A36, SLC25A40, SLC26A6, SLC27A1, SLC2A10, SLC30A9, SLC35A3, SLC35B2, SLC35C1, SLC35D2, SLC35E1, SLC35F5, SLC35G2, SLC35H1, SLC36A4, SLC38A2, SLC39A1, SLC41A3, SLC66A3, SLC67A1, SLC6A15, SLC71A1, SLC75A1, SLC7A7, SLC8B1, SLC9A8, SLC9D1, SLCO1B3-SLCO1B7, SLFN5, SLK, SLMAP, SMAP1, SMARCE1, SMNDC1, SMOX, SMTN, SMU1, SMUG1, SMYD2, SMYD3, SMYD4, SNAP23, SNAPC1, SND1, SNRK, SNRNP200, SNTB1, SNURF, SNW1, SNX16, SNX17, SNX22, SNX24, SNX30, SNX33, SNX5, SNX6, SOX12, SOX18, SOX7, SP1, SP100, SP110, SP2, SP4, SPAG7, SPANXA2, SPARC, SPATA20, SPATA7, SPEG, SPEN, SPG11, SPINT2, SPIRE1, SPOPL, SPRED1, SPRED2, SPRR1A, SPRY1, SPRY4, SPTAN1, SPTLC1, SQOR, SRD5A1, SRI, SRP72, SRPX2, SRRM2, SRSF5, SS18L1, SSBP4, SSH1, SSH3, SSRP1, SSTR2, ST13, ST3GAL3, ST6GALNAC2, ST8SIA1, STAM2, STAMBP, STAP2, STARD10, STARD13, STARD4, STARD5, STAT3, STAT5A, STAT5B, STK10, STK11IP, STK17B, STK26, STK3, STK36, STK38, STMN3, STOM, STRIP1, STT3B, STX10, STX1A, STX2, STX7, STXBP2, STXBP3, STXBP5, SUGP2, SUMO2, SUPT3H, SVBP, SYCE1L, SYDE1, SYF2, SYMPK, SYPL1, SYT1, SYTL2, TADA3, TAF1D, TAF1L, TAF7, TAF9B, TANC1, TARS1, TATDN1, TAX1BP1, TAX1BP3, TBC1D1, TBC1D16, TBC1D19, TBC1D23, TBC1D2B, TBC1D3G, TBC1D3I, TBC1D7, TBC1D9, TBL1X, TBL1XR1, TBX21, TCAF1, TCEA1, TCEA2, TCEAL4, TCEAL8, TCEAL9, TCP11L1, TDRD1, TDRD7, TEAD2, TECPR1, TECR, TELO2, TENT2, TENT4A, TEX264, TFDP2, TFG, TFPT, TGDS, TGFB1I1, TGFBR3, TGM2, TGOLN2, THBS3, THBS4, THNSL1, THOC2, THOC5, THSD4, TIE1, TIFA, TIMM9, TIMP2, TINF2, TIPRL, TJP1, TLCD5, TLE4, TLE5, TLK2, TLN1, TLN2, TLR4, TM2D1, TM7SF2, TMA7, TMCC3, TMCO5A, TMED10, TMED3, TMED4, TMED7, TMEM101, TMEM106A, TMEM106B, TMEM123, TMEM129, TMEM132A, TMEM134, TMEM135, TMEM141, TMEM14C, TMEM154, TMEM160, TMEM167B, TMEM179B, TMEM184B, TMEM204, TMEM205, TMEM219, TMEM39B, TMEM41B, TMEM59, TMEM62, TMEM86B, TMF1, TMLHE, TMOD3, TMSB10, TMSB4X, TMTC3, TMUB1, TMUB2, TNFAIP1, TNFAIP3, TNFAIP8, TNFRSF12A, TNFRSF25, TNNT1, TNPO2, TOM1L1, TOMM20, TP53INP2, TPCN1, TPD52L1, TPP1, TPR, TPST2, TRAK2, TRAPPC1, TRAPPC6A, TRAPPC8, TRAPPC9, TRIB2, TRIB3, TRIM21, TRIM22, TRIM23, TRIM24, TRIM25, TRIM4, TRIM44, TRIM47, TRIM5, TRIM56, TRIM66, TRIM8, TRIO, TRIP10, TRIP11, TRIP4, TRIP6, TRMT112, TRNP1, TRPC1, TRPM4, TRPS1, TRRAP, TSG101, TSHZ3, TSNAX, TSPAN31, TSPAN4, TSPO, TSPYL4, TST, TTC3, TTC31, TTC32, TTC39C, TTC5, TTC9C, TTLL3, TUBD1, TUBE1, TUBG2, TUFT1, TULP3, TUT1, TUT4, TUT7, TVP23B, TWIST1, TWSG1, TXNDC12, TYW2, UBA1, UBA3, UBA7, UBAC1, UBAC2, UBE2D3, UBE2E1, UBE2F, UBE2L6, UBE2W, UBE3B, UBE4A, UBE4B, UBL4A, UBLCP1, UBN1, UBR2, UBR4, UBR5, UBXN2B, UBXN4, UBXN6, UBXN7, UCKL1, UCN, UFSP2, UGP2, UHRF2, ULBP1, ULK1, UNC93B1, UNK, UPK3BL1, UQCRC1, UQCRC2, URM1, UROD, USO1, USP10, USP11, USP12, USP15, USP16, USP3, USP33, USP34, USP36, USP4, USP47, USP6NL, USP7, USP8, USPL1, UST, VAMP2, VAMP3, VAMP5, VAMP7, VARS2, VASP, VAT1, VCPIP1, VEGFB, VEZT, VGLL4, VHL, VIRMA, VKORC1, VLDLR, VMP1, VPS11, VPS13C, VPS26B, VPS26C, VPS28, VPS35, VPS37B, VPS37C, VPS37D, VPS41, VPS52, VTA1, VWA5A, VWA8, WAPL, WASF2, WASHC1, WASHC3, WASHC4, WASL, WBP1, WBP2, WDFY2, WDR1, WDR13, WDR26, WDR27, WDR48, WDR59, WDR83, WHAMM, WHR1, WNK1, WNK4, WNT5B, WRAP73, WTAP, WWC1, WWC2, WWP1, XAB2, XBP1, XPC, XPNPEP1, XPOT, XPR1, XRCC2, XRN2, XTBD1, XYLT2, YARS1, YIF1A, YIF1B, YIPF3, YIPF4, YIPF5, YIPF6, YJU2B, YPEL5, YWHAE, YWHAZ, ZBED1, ZBTB21, ZBTB22, ZBTB33, ZBTB38, ZBTB4, ZBTB43, ZBTB46, ZBTB48, ZBTB5, ZC2HC1A, ZC3H10, ZC3H11B, ZC3H12A, ZC3H15, ZC3H3, ZC3H6, ZC3H7A, ZCCHC14, ZCCHC24, ZDHHC13, ZDHHC17, ZDHHC2, ZDHHC23, ZEB1, ZEB2, ZER1, ZFAND1, ZFAND2B, ZFAND3, ZFAND6, ZFC3H1, ZFHX4, ZFP37, ZFPL1, ZFR, ZHX2, ZKSCAN1, ZMAT3, ZMIZ2, ZMYM2, ZMYM4, ZMYM6, ZNF12, ZNF121, ZNF133, ZNF142, ZNF143, ZNF146, ZNF148, ZNF175, ZNF181, ZNF185, ZNF213, ZNF217, ZNF219, ZNF22, ZNF223, ZNF224, ZNF226, ZNF25, ZNF260, ZNF264, ZNF274, ZNF318, ZNF337, ZNF33B, ZNF367, ZNF383, ZNF384, ZNF394, ZNF419, ZNF430, ZNF432, ZNF444, ZNF451, ZNF462, ZNF514, ZNF524, ZNF526, ZNF529, ZNF549, ZNF555, ZNF558, ZNF579, ZNF594, ZNF609, ZNF618, ZNF621, ZNF652, ZNF653, ZNF654, ZNF671, ZNF674, ZNF684, ZNF69, ZNF7, ZNF721, ZNF75A, ZNF766, ZNF786, ZNF791, ZNF792, ZNF827, ZNF837, ZPR1, ZRANB2, ZSCAN18, ZSCAN9, ZSWIM6, ZSWIM8, ZUP1, ZYX
